Paper: PMC11411074 (part 1 of 4)
Gene lists read by software from the paper's tables and supplementary files (Rummagene). Names were converted to human gene symbols, whatever the organism studied; row order is not kept.

Column: 41467_2024_52490_MOESM4_ESM.csv--target_gene_id; 41467_2024_52490_MOESM4_ESM.csv--target_gene_name
Genes (62): ANK2, ANO5, ANXA1, BCL11A, BIK, CCND2, CCNE2, CHD8, CPPED1, DNMT3B, DYRK2, EHD1, EIF1AX, ELAPOR2, ELF3, FAM91A1, FOXP1, GALM, GATA2, GMPR, GNB2, H2BC11, HDAC6, ID2, INTS8, IRF2, IRS1, JMJD1C, KCNN4, LAPTM4A, LIMK2, MED15, NDUFB4, PCTP, PIM1, PLIN2, RAD54L, RBM6, RNF182, SCN2A, SHANK3, SIAH2, SLC29A1, SLC35E4, SLC4A2, SNX18, SOCS3, SOS1, SPRY4, SPZ1, SYNGAP1, TBR1, TCF4, TFRC, TLCD4, TMSB4X, TRIM38, TSPAN5, TUBA1A, UBTF, ZC3HAV1, ZFR

Column: 41467_2024_52490_MOESM5_ESM.csv--target_gene
Genes (1632): A2ML1, A4GALT, AARS2, ABCA4, ABCB1, ABCB4, ABCB5, ABCB8, ABCD1, ABCD3, ABCF2, ABI2, ABT1, ABTB1, ACAD9, ACAP2, ACBD4, ACER2, ACHE, ACSL1, ACSL4, ACTA2, ACTL10, ACTL6B, ACTR3C, ADAM11, ADAM22, ADH4, ADH5, ADH6, ADIPOR1, ADM2, ADNP, ADO, ADPRH, AFMID, AGAP3, AGFG1, AGFG2, AGTRAP, AICDA, AIFM3, AIMP1, AKAP3, AKR1A1, ALCAM, ALDH1A1, ALG12, ALG14, ALPK1, AMIGO3, AMMECR1, AMT, ANG, ANGPTL7, ANK2, ANKFN1, ANKRD37, ANKRD54, ANKRD55, ANKS1A, ANO5, ANXA1, ANXA13, AOC1, AP1AR, AP1B1, AP1S1, AP2S1, AP4M1, AP5B1, APEH, APEX1, APOBEC3A, APOBEC3B, APOBEC3C, APOBEC3D, APOBEC3F, APOBEC3G, APOBEC3H, APOD, AQP2, AQP6, ARAP3, ARFGAP3, ARHGAP26, ARHGAP29, ARHGAP35, ARHGAP4, ARHGEF33, ARHGEF40, ARL15, ARL17A, ARL17B, ARL2, ARL4D, ARL8A, ARMC3, ARSA, ARVCF, ASAP2, ASB16, ASCC2, ASCL5, ASIC1, ASIC3, ASXL1, ATAD2, ATF1, ATG2A, ATG9B, ATL2, ATN1, ATP1B4, ATP2B1, ATP2B3, ATP6AP1, ATPAF1, ATR, ATXN1, ATXN3L, ATXN7L3, AZGP1, B3GALT4, B4GALT5, BAD, BAIAP2L2, BAK1, BAMBI, BATF2, BBC3, BCAP31, BCAS4, BCDIN3D, BCL11A, BCL3, BIK, BIRC5, BKGD, BLTP3A, BMI1, BMP8B, BRD1, BRD2, BRPF3, BSN, BTN1A1, BTN2A1, BTN2A2, BTN3A1, BTN3A2, BTN3A3, C12orf57, C18orf54, C19orf12, C1GALT1C1, C1QL1, C1QL4, C1R, C1RL, C1S, C1orf167, C20orf144, C20orf203, C22orf23, C3AR1, C3orf18, C3orf62, C5AR1, C5AR2, C5orf22, C6orf89, C8orf76, C8orf89, CABP7, CACNA1F, CACNA2D2, CADM4, CALM3, CAMK2D, CAMKV, CAND1, CANT1, CAP1, CAPN1, CAPN11, CARD10, CASP3, CATSPERH, CBFA2T2, CBLB, CBX1, CBX2, CBX4, CBX6, CBX7, CBX8, CBY1, CCDC110, CCDC120, CCDC157, CCDC163, CCDC167, CCDC17, CCDC200, CCDC22, CCDC43, CCDC61, CCDC68, CCDC71, CCDC8, CCDC88B, CCDC9, CCND2, CCNE2, CCNO, CD163L1, CD83, CDC27, CDC42BPG, CDC42EP1, CDC42EP2, CDC42EP3, CDC5L, CDCA5, CDHR4, CDK5, CDK5RAP1, CDK5RAP3, CDKL4, CDKN1A, CEACAM19, CEACAM20, CEBPB, CENPU, CEP19, CEP295, CERS5, CFAP107, CFAP418, CFAP92, CFAP96, CFAP97, CFL1, CHD8, CHKB, CHPF2, CHST15, CHST2, CISH, CITED4, CKMT2, CLASP2, CLCN4, CLCN6, CLDN15, CLDN5, CLEC2L, CLEC4A, CLSTN3, CMTR1, CMYA5, CNBP, CNN3, CNPY4, COBLL1, COL11A2, COL26A1, COL4A3, COL4A4, COL9A2, COMMD2, COMMD3, COMMD7, COMT, COPG1, COPS6, COPZ2, COX11, COX14, COX17, COX8A, CPNE5, CPPED1, CPSF3, CPT1B, CRACR2A, CRELD2, CRKL, CROT, CSNK1E, CSRNP3, CSRP1, CT47B1, CTAG2, CTBP2, CTLA4, CTPS1, CUL4B, CUTA, CXXC4, CYB561D2, CYB5R1, CYB5R3, CYP1B1, CYP20A1, CYP2D6, CYP3A4, CYP3A43, CYP3A5, CYP4X1, CYTH1, DACT3, DAG1, DALRD3, DAXX, DBF4, DBF4B, DCAKD, DDX17, DEK, DEMA1, DENND4C, DENND6B, DERL1, DEUP1, DGCR6L, DGCR8, DHFR, DHH, DHRS3, DHX29, DHX34, DHX57, DHX8, DIAPH1, DIP2B, DIPK2A, DKC1, DLGAP2, DMBX1, DMC1, DMPK, DMTF1, DMWD, DNAAF19, DNAH11, DNAH17, DNAJC1, DNAJC22, DNAJC4, DNAL4, DNASE1L1, DNMT3B, DOCK3, DPF2, DPM1, DPY19L4, DRAXIN, DRC5, DRG1, DROSHA, DTNBP1, DUSP15, DUSP18, DUSP3, DUSP6, DUSP9, DYNLT2B, DYRK2, DYRK4, E2F1, EBLN1, EBP, EDN2, EEFSEC, EFCAB13, EFCAB14, EFCAB6, EFCAB8, EFEMP2, EFTUD2, EGR2, EHBP1L1, EHD1, EIF1AX, EIF2A, EIF3L, EIF4E, EIF4E3, EIF4ENIF1, ELAPOR2, ELF3, ELOC, EMD, EMG1, EML2, ENGASE, ENO2, ENPP6, EPHB4, EPO, ERAS, ERICH1, ERICH6, ESRP1, ESRRA, ETFA, ETHE1, ETV4, ETV7, EWSR1, EXO5, EXOSC10, F3, FAAH, FAIM2, FAM151B, FAM171A2, FAM186A, FAM186B, FAM227A, FAM3A, FAM50A, FAM53B, FAM89B, FAM8A1, FAM90A1, FAM91A1, FAM9C, FANCF, FASTK, FAT3, FAU, FBXO2, FBXO24, FBXO25, FBXO32, FBXO44, FBXO45, FBXO46, FBXO6, FBXW11, FCHSD1, FER1L6, FERMT3, FERRY3, FGD2, FGF18, FGF23, FIS1, FKBP2, FKRP, FLNA, FLRT1, FMC1, FMC1-LUC7L2, FMNL3, FOCAD, FOXA3, FOXJ2, FOXO6, FOXP1, FOXP3, FRMD8, FSBP, FSTL1, FTSJ1, FZD2, G6PC3, G6PD, GAB3, GAGE1, GAGE10, GAGE12D, GAGE12E, GAGE12F, GAGE12H, GAGE12J, GAGE13, GAGE2A, GAL3ST1, GAL3ST4, GALM, GALNT11, GALNT3, GALNT4, GALNT8, GALR3, GAS2, GAS2L1, GATA1, GATA2, GCA, GCAT, GDF7, GDI1, GEM, GEMIN6, GFAP, GFOD1, GGA1, GIGYF1, GIMAP1, GIMAP2, GIPR, GJC1, GJC3, GK5, GLOD5, GLUD2, GMPPB, GMPR, GNAI2, GNB1L, GNB2, GNG8, GNPDA1, GOLPH3, GOSR2, GPATCH8, GPBP1, GPBP1L1, GPC2, GPD1, GPHA2, GPKOW, GPM6B, GPR137, GPR156, GPR37L1, GPR4, GPX5, GPX8, GRIP1, GRIPAP1, GRM3, GRN, GSK3B, GSPT1, GSTCD, GTF2E1, GTPBP1, GTPBP2, H1-0, H1-1, H1-10, H1-2, H1-3, H1-4, H1-5, H1-6, H2AC1, H2AC11, H2AC12, H2AC13, H2AC15, H2AC16, H2AC17, H2AC4, H2AC6, H2AC7, H2AC8, H2BC1, H2BC11, H2BC12, H2BC13, H2BC15, H2BC17, H2BC3, H2BC5, H2BC9, H3C1, H3C10, H3C12, H3C2, H3C6, H3C7, H4C1, H4C11, H4C2, H4C3, H4C4, H4C5, H4C8, H4C9, HACD4, HAUS6, HAUS7, HCCS, HCFC1, HCK, HDAC10, HDAC3, HDAC5, HDAC6, HELB, HEMK1, HEPH, HEXIM1, HEXIM2, HFE, HGD, HIC2, HIF3A, HIGD1B, HIPK2, HLA-DMA, HLA-DOA, HLA-DOB, HLA-DPA1, HLA-DPB1, HLF, HMCES, HMG20A, HMGA1, HMGB1, HMGN4, HNRNPC, HNRNPCL1, HNRNPLL, HOMER1, HPDL, HROB, HS1BP3, HSD17B8, HSP90AB1, HSPB3, HTR7, HYAL1, HYAL2, HYAL3, IAH1, ID2, IDH3G, IFIH1, IFIT1, IFIT2, IFIT3, IFIT5, IFRD2, IFT22, IFT56, IGFL2, IGFN1, IGSF10, IHO1, IKBKG, IL40, IL6ST, ILRUN, IMPDH2, INAFM1, ING2, INPP5J, INTS12, INTS8, IP6K1, IPO9, IRAK1, IRAK3, IRF2, IRF2BP1, IRGQ, IRS1, ISL2, ISY1, ITGA2B, ITGB1BP1, ITGB3, ITGB8, ITPR3, JARID2, JMJD1C, JOSD1, KAT5, KATNAL1, KBTBD12, KCNB1, KCND1, KCNE5, KCNG1, KCNH2, KCNH3, KCNJ4, KCNK7, KCNN4, KCNQ4, KCTD20, KDELR3, KDM1B, KDM5B, KIAA1217, KIAA1549, KIAA2013, KIDINS220, KIF13A, KIF18B, KIF20B, KIF3B, KIFC1, KLHDC7B, KLHDC8B, KLHL12, KLHL22, KLHL27, KLRG1, KMT2D, KNCN, KPNB1, KPTN, L1CAM, LAGE3, LAMB2, LAMP2, LAMTOR4, LAPTM4A, LARP4, LARP7, LAS1L, LDAH, LEMD2, LGALS1, LGALS2, LGALS3BP, LGR6, LHPP, LIF, LIMA1, LIMK2, LINGO1, LIPA, LITAF, LLPH, LMBR1L, LMF2, LMOD1, LPCAT3, LRCH4, LRP2BP, LRRC23, LRRC37A, LRRC37A2, LRRC41, LRRC46, LRRC58, LRRC61, LRRC73, LRRC74B, LSM12, LSMEM2, LTBP3, LUC7L2, LURAP1, LY96, LYPD3, LYPD5, LZTR1, M6PR, MACC1, MACROD1, MAD2L1BP, MAD2L2, MAFF, MAGEA1, MAGIX, MAJIN, MAP3K1, MAP3K11, MAP3K15, MAP4K2, MAP4K3, MAP7D2, MAPK11, MAPK12, MAPK13, MAPK8IP2, MAPKAPK3, MAPRE1, MASP2, MAST2, MBLAC1, MBOAT2, MCAT, MCIDAS, MCM2, MCM7, MCRS1, MCTS1, MCUR1, MDGA1, MECP2, MED12L, MED15, MED17, MEIOC, MEIOSIN, MEIS3, MELTF, MEN1, MEPCE, METAP1, METTL17, METTL3, MFAP5, MFF, MFN2, MFNG, MFSD2A, MGLL, MICALL1, MID1, MIER3, MIIP, MIOX, MKNK1, MLC1, MLLT10, MLLT3, MMACHC, MMD, MOB3C, MOCS3, MOGAT3, MON1A, MORC2, MORN2, MOSPD3, MOV10L1, MPP1, MPP2, MPP3, MPP7, MRPL10, MRPL14, MRPL49, MRPS18A, MSH3, MSN, MSRB2, MST1, MST1R, MTAP, MTCH1, MTFP1, MTHFR, MTMR12, MTMR3, MTOR, MTSS1, MTTP, MTUS2, MTX3, MUC12, MUC20, MUC3A, MUC4, MUS81, MUTYH, MYCL, MYL4, MYLIP, MYLK2, MYPOP, NAA10, NAA40, NAALADL1, NAGS, NANOG, NAPA, NASP, NAT16, NAV1, NBEAL1, NCAPH2, NCBP2, NCBP2AS2, NCKAP5L, NDFIP1, NDRG2, NDUFA9, NDUFAF3, NDUFAF6, NDUFB4, NDUFB9, NDUFS4, NECAB3, NECAP1, NEFH, NEUROG2, NF2, NFAM1, NFE2L1, NFKBIE, NFYC, NICN1, NIPSNAP1, NKAPL, NMT1, NOL12, NOL4L, NOL7, NOS3, NOVA2, NPAS1, NPEPPS, NPIPB2, NPM1, NPPA, NPR3, NPRL2, NPTXR, NRBF2, NRG4, NRROS, NRXN2, NSF, NSUN4, NTAQ1, NUB1, NUDT22, NUDT3, NUP153, NXT2, NYAP1, OAT, OFD1, OPA3, OR10G3, OR2AE1, OR2B2, OR2B6, OR4F21, OR5AU1, OSBP2, OSBPL7, OSGEP, OSM, OSR1, OTUB1, OTUD1, OTUD5, OVOL1, P2RX6, P4HTM, PACSIN1, PACSIN2, PAGE1, PAK2, PANK1, PANX2, PAPOLG, PAQR9, PARD3B, PARD6B, PARP11, PARP12, PARVB, PATZ1, PCDH1, PCDH12, PCDHGA1, PCDHGA10, PCDHGA2, PCDHGA3, PCDHGA4, PCDHGA5, PCDHGA6, PCDHGA7, PCDHGA8, PCDHGA9, PCDHGB1, PCDHGB2, PCDHGB3, PCDHGB5, PCDHGB6, PCDHGB7, PCNX3, PCOLCE, PCOLCE2, PCSK1N, PCTP, PCYT1A, PDCD6IP, PDGFB, PDHA1, PDRG1, PDXP, PDZD2, PDZD4, PDZK1IP1, PEAK1, PEDS1, PES1, PEX13, PEX5, PFDN6, PFN2, PGBD1, PGS1, PHB2, PHC1, PHF1, PHLDA3, PHLDB3, PI16, PI4KA, PICK1, PIGX, PIGZ, PIK3IP1, PIK3R3, PILRA, PILRB, PIM1, PIM2, PIM3, PINLYP, PIP4K2A, PLA2G3, PLA2G6, PLAGL2, PLAUR, PLCB3, PLCD3, PLEKHF1, PLEKHF2, PLIN2, PLOD1, PLOD3, PLP2, PLPP1, PLS1, PLXNA3, PLXNB2, PLXNB3, PNCK, PNMA3, PNMA5, PNMA6A, PNP, PNPLA1, PNPLA3, PNPO, POC1B, POC1B-GALNT4, PODXL2, POFUT1, POLA2, POLDIP3, POLH, POLQ, POLR1C, POLR2F, POM121L2, POMGNT1, POP4, POP7, POPDC2, PORCN, PPA2, PPFIA4, PPIL1, PPP1R12B, PPP1R14B, PPP1R2, PPP1R35, PPP1R3F, PPP2R5B, PPP5C, PPP6R2, PPT1, PPY, PQBP1, PRAF2, PRDX1, PRDX5, PRICKLE3, PRIMPOL, PRKAG2, PRKD2, PRMT8, PRPF40B, PRPH, PRPS2, PRSS16, PSG9, PSMB8, PSMB9, PSMD14, PSTPIP1, PTGIR, PTGIS, PTPN1, PTPN6, PTPN7, PUM2, PUS10, PVR, PVRIG, PXMP4, PXT1, PYGM, PYY, QPCTL, QRICH1, RAB27B, RAB2B, RAB43, RAB7A, RAB9A, RABIF, RABL2B, RABL3, RACGAP1, RAD51AP1, RAD54B, RAD54L, RANBP1, RANBP9, RAP1B, RAP1GDS1, RAPH1, RARRES2, RASGRF2, RASGRP2, RASL10A, RASSF1, RBFOX3, RBM3, RBM5, RBM6, RBMS1, RBP5, RCN2, RCOR2, RDH10, REEP3, REL, RELA, RELL2, RENBP, REPIN1, RFPL1, RGL2, RHBDD1, RHBDD3, RHEB, RHEBL1, RHOA, RHOB, RHOXF1, RHOXF2, RHOXF2B, RIMKLB, RIMS3, RING1, RLF, RMDN2, RNASE1, RNASE4, RNASE6, RNASEH2C, RNF114, RNF123, RNF13, RNF139, RNF14, RNF168, RNF182, RNF185, RNF215, RNF8, RNPEP, RPGRIP1, RPL10, RPL7, RPN1, RPP30, RPRML, RPS10, RPS10-NUDT3, RPS18, RPS6, RPS6KA3, RPS6KA4, RRAGA, RRP7A, RSL1D1, RSPH6A, RSPH9, RTN4R, RUNDC3A, RUNDC3B, RUNX2, RUVBL1, RWDD3, RWDD4, RXRB, RYBP, SAC3D1, SACK1A, SAE1, SALL2, SAMM50, SANBR, SAP25, SAXO1, SAXO6, SBF1, SBSPON, SCAPER, SCARF2, SCGN, SCMH1, SCN2A, SCN3A, SCO2, SCRN2, SCUBE1, SCUBE3, SCYL1, SDC1, SEC14L2, SEC14L4, SEC14L6, SEC61A1, SELENOM, SELENOO, SELENOT, SEMA3B, SEMA3F, SENP5, SERHL2, SERINC5, SERP1, SERPIND1, SERPINE1, SETD9, SF1, SF3A1, SFI1, SH3BP1, SH3KBP1, SH3PXD2B, SHANK3, SHISA4, SIAH2, SIPA1, SIRT5, SIX5, SKIDA1, SLC10A3, SLC11A2, SLC12A9, SLC16A12, SLC19A3, SLC1A5, SLC22A11, SLC24A2, SLC25A39, SLC25A4, SLC25A40, SLC25A45, SLC29A1, SLC2A14, SLC2A3, SLC35A2, SLC35B2, SLC35E4, SLC36A4, SLC38A11, SLC38A3, SLC38A5, SLC38A9, SLC39A2, SLC39A7, SLC4A1, SLC4A2, SLC51A, SLC6A8, SLC7A1, SLC8A2, SLC9A8, SLFNL1, SMAP2, SMARCD1, SMARCD3, SMCO1, SMCO4, SMG9, SMIM9, SMTN, SNAI1, SNAP29, SNN, SNRPC, SNRPD2, SNTA1, SNX11, SNX15, SNX18, SNX25, SNX29, SNX32, SOCS3, SOS1, SP2, SP4, SP6, SP8, SPACDR, SPAG6, SPATA2, SPATS2, SPDEF, SPDYC, SPDYE3, SPRY4, SPSB2, SRM, SRPK3, SRRM5, SRRT, SRSF3, SRSF7, SSR4, SSX1, SSX3, SSX5, STAG3, STAMBPL1, STARD6, STAU2, STIP1, STK10, STK38, STMND1, STOX2, STRN4, STXBP4, STXBP5L, SUB1, SUCLG1, SULT4A1, SUN2, SUPT16H, SUPT3H, SUV39H1, SVIL, SVIP, SVOPL, SYCE3, SYMPK, SYNGAP1, SYNGR2, SYP, SYT2, SYVN1, TAF11, TAF1D, TAF6, TAL1, TANGO2, TANK, TAP1, TAP2, TAPBP, TARDBP, TARS1, TATDN1, TBC1D10A, TBC1D22B, TBC1D25, TBC1D31, TBC1D7, TBCK, TBKBP1, TBL1X, TBR1, TBX1, TBXAS1, TCEANC, TCF20, TCF4, TCN2, TCTA, TDRP, TERF1, TESK2, TET2, TEX101, TEX38, TFE3, TFR2, TFRC, THAP7, THBS4, THOC5, THUMPD2, TIFA, TIGAR, TIGD3, TIMM17A, TIMM17B, TIMP2, TJAP1, TK1, TKTL1, TLCD4, TLCD4-RWDD3, TLR7, TM4SF19, TM4SF20, TM7SF2, TM9SF4, TMBIM4, TMBIM6, TMC6, TMC8, TMCO2, TMEM100, TMEM101, TMEM115, TMEM151B, TMEM160, TMEM164, TMEM178A, TMEM183A, TMEM184B, TMEM187, TMEM191C, TMEM213, TMEM217, TMEM243, TMEM253, TMEM255A, TMEM266, TMEM63B, TMEM65, TMEM69, TMEM70, TMEM9, TMSB4X, TMT1A, TMUB1, TMUB2, TNFRSF17, TNFRSF1B, TNFRSF8, TNK2, TNNT2, TNRC6C, TOE1, TOM1L1, TOMM22, TOX4, TP53INP1, TPI1, TPMT, TPPP2, TPRA1, TRABD, TRAIP, TRAPPC11, TRAPPC14, TRAPPC2, TREX2, TRIM24, TRIM38, TRIM4, TRIM56, TRIOBP, TRIP6, TRIT1, TRMT10A, TRMT112, TRMT2A, TROAP, TRPC1, TRPT1, TSC22D2, TSC22D4, TSPAN1, TSPAN3, TSPAN5, TSPO, TTC21B, TTC32, TTLL1, TTLL12, TTLL9, TUBA1A, TUBA1B, TUBA1C, TUBGCP6, TUSC2, TXNDC11, TXNRD2, TYMP, TYW2, U2SURP, UBA7, UBE2T, UBE2V1, UBE2W, UBIAD1, UBL3, UBL4A, UBN2, UBTD2, UBTF, UBXN7, UFSP1, UFSP2, UQCC2, UQCR10, UQCRFS1, UQCRH, USP19, USP34, USP36, USP4, USPL1, VEGFA, VEGFB, VGF, VPS13D, VPS51, VPS52, VSIG4, VSTM5, WAC, WAS, WDR12, WDR13, WDR35, WDR45, WDR46, WDR53, WDR6, WDR86, WNT3, WWC3, WWTR1, XPO1, XPO5, XRCC1, XRN1, XXYLT1, YIPF3, ZBED4, ZBTB22, ZBTB33, ZBTB9, ZC3H12B, ZC3H4, ZC3H7A, ZC3HAV1, ZCCHC9, ZCWPW1, ZDHHC19, ZDHHC8, ZFAND3, ZFAND5, ZFP69, ZFP69B, ZFP92, ZFPL1, ZFR, ZFYVE16, ZGRF1, ZHX1, ZHX1-C8orf76, ZKSCAN1, ZKSCAN3, ZKSCAN4, ZKSCAN8, ZMAT5, ZMPSTE24, ZMYND10, ZNF112, ZNF155, ZNF165, ZNF180, ZNF182, ZNF184, ZNF219, ZNF221, ZNF222, ZNF223, ZNF224, ZNF225, ZNF226, ZNF227, ZNF229, ZNF230, ZNF233, ZNF234, ZNF235, ZNF275, ZNF283, ZNF284, ZNF285, ZNF3, ZNF322, ZNF341, ZNF391, ZNF404, ZNF428, ZNF45, ZNF541, ZNF575, ZNF576, ZNF596, ZNF630, ZNF684, ZNF74, ZNF775, ZNF81, ZNHIT1, ZNHIT2, ZNRD2, ZRANB1, ZSCAN12, ZSCAN16, ZSCAN21, ZSCAN23, ZSCAN26, ZSCAN31, ZSCAN9, ZSWIM5

Column: 41467_2024_52490_MOESM6_ESM.csv--target_gene; 41467_2024_52490_MOESM6_ESM.csv--ensembl_gene_id; 41467_2024_52490_MOESM6_ESM.csv--hgnc_symbol
Genes (58): ANK2, ANXA1, BCL11A, BIK, CCND2, CCNE2, CHD8, CPPED1, DNMT3B, DYRK2, EHD1, EIF1AX, ELAPOR2, ELF3, FAM91A1, FOXP1, GALM, GATA2, GMPR, GNB2, H2BC11, HDAC6, ID2, INTS8, IRF2, JMJD1C, KCNN4, LAPTM4A, LIMK2, MED15, NDUFB4, PCTP, PIM1, PLIN2, RAD54L, RBM6, RNF182, SCN2A, SIAH2, SLC29A1, SLC35E4, SLC4A2, SNX18, SOCS3, SOS1, SPRY4, SYNGAP1, TBR1, TCF4, TFRC, TLCD4, TMSB4X, TRIM38, TSPAN5, TUBA1A, UBTF, ZC3HAV1, ZFR

Column: 41467_2024_52490_MOESM7_ESM.csv--target_gene; 41467_2024_52490_MOESM7_ESM.csv--ensembl_gene_id; 41467_2024_52490_MOESM7_ESM.csv--hgnc_symbol
Genes (22): ANK2, ANXA1, ASIC1, BCL11A, BIK, CALM3, CCND2, CCNE2, CHD8, ELAPOR2, FOXP1, GNB2, HMGA1, KCNN4, PLIN2, SLC35E4, TCF4, TLCD4, TMSB4X, TSPAN5, WWC3, ZC3HAV1

Column: 41467_2024_52490_MOESM8_ESM.csv--target_gene
Genes (1335): A4GALT, AARS2, ABCB1, ABCB8, ABCD1, ABCD3, ABI2, ABT1, ABTB1, ACAD9, ACAP2, ACBD4, ACHE, ACSL1, ACSL4, ACTL6B, ADAM11, ADAM22, ADH5, ADIPOR1, ADNP, ADO, ADORA1, AFMID, AGAP3, AGFG1, AGFG2, AGTRAP, AIMP1, AKAP3, AKR1A1, ALCAM, ALG12, ALG14, ALPK1, AMMECR1, AMT, ANK2, ANKFN1, ANKRD37, ANKRD54, ANKS1A, ANO5, AP1AR, AP1B1, AP1S1, AP2S1, AP4M1, AP5B1, APEH, APEX1, AQP5, ARFGAP3, ARHGAP26, ARHGAP29, ARHGAP35, ARHGAP4, ARHGEF33, ARHGEF40, ARL15, ARL17A, ARL17B, ARL2, ARL4D, ARL8A, ARPP21, ARSA, ARVCF, ASAP2, ASCC2, ASIC1, ASIC3, ASXL1, ATAD2, ATF1, ATG2A, ATG9B, ATL2, ATN1, ATP2B1, ATP2B3, ATP6AP1, ATPAF1, ATR, ATXN1, ATXN7L3, B3GALT4, B4GALT5, BAD, BAIAP2L2, BAK1, BAMBI, BBC3, BCAP31, BCAS4, BCDIN3D, BCL11A, BCL3, BIK, BIRC5, BKGD, BLTP3A, BMI1, BRD1, BRD2, BRPF3, BSN, BTN2A1, BTN2A2, BTN3A1, BTN3A2, C12orf57, C18orf54, C19orf12, C1GALT1C1, C1QL1, C1QL4, C1QTNF1, C1RL, C1S, C22orf23, C3orf18, C3orf62, C5AR1, C5orf22, C6orf89, C8orf76, CABP7, CACNA2D2, CADM4, CALM3, CAMK2D, CAMKV, CAND1, CANT1, CAP1, CAP2, CAPN1, CARD10, CASP3, CBFA2T2, CBLB, CBX1, CBX2, CBX4, CBX6, CBX7, CBX8, CBY1, CCDC110, CCDC120, CCDC157, CCDC167, CCDC22, CCDC43, CCDC61, CCDC71, CCDC8, CCDC88B, CCDC9, CCM2L, CCND2, CCNE2, CCNO, CD163L1, CD83, CDC27, CDC42EP2, CDC42EP3, CDC5L, CDCA5, CDK5, CDK5RAP1, CDK5RAP3, CDKN1A, CEACAM19, CEBPB, CENPU, CEP19, CEP295, CEP295NL, CERS5, CFAP418, CFAP91, CFAP92, CFAP96, CFAP97, CFL1, CHD8, CHKB, CHPF2, CHST15, CHST2, CITED4, CLASP2, CLCN4, CLCN6, CLDN15, CLEC2L, CLEC4A, CLSTN3, CMTR1, CMYA5, CNBP, CNN3, CNPY4, COBLL1, COL11A2, COL26A1, COMMD2, COMMD3, COMMD7, COMT, COPG1, COPS6, COX11, COX14, COX17, COX8A, CPNE5, CPPED1, CPSF3, CPT1B, CRELD2, CRKL, CROT, CSNK1E, CSRNP3, CSRP1, CTBP2, CTPS1, CUL4B, CUTA, CXXC4, CYB561D2, CYB5R1, CYB5R3, CYP20A1, CYP2D6, CYP3A5, CYP4A11, CYP4X1, CYTH1, DACT3, DAG1, DALRD3, DAXX, DBF4, DBF4B, DCAKD, DDX17, DEK, DEMA1, DENND4C, DENND6B, DERL1, DGCR6L, DGCR8, DHFR, DHX29, DHX34, DHX57, DHX8, DIAPH1, DIP2B, DIPK2A, DISP3, DKC1, DLGAP2, DMPK, DMTF1, DMWD, DNAJC1, DNAJC22, DNAJC4, DNAL4, DNASE1L1, DNMT3B, DOCK3, DPF2, DPM1, DPY19L4, DRAXIN, DRC5, DRG1, DROSHA, DTNBP1, DUSP15, DUSP18, DUSP3, DUSP6, DYNLT2B, DYRK2, DYRK4, E2F1, EBP, EEFSEC, EFCAB13, EFCAB14, EFCAB6, EFEMP2, EFTUD2, EHBP1L1, EHD1, EIF1AX, EIF2A, EIF3L, EIF4E, EIF4E3, EIF4ENIF1, ELAPOR2, ELFN2, ELOC, EMD, EMG1, EML2, ENGASE, ENO2, ERAS, ERICH1, ESRRA, ETFA, ETHE1, ETV4, EWSR1, EXO5, EXOSC10, F8A1, FAAH, FAIM2, FAM151B, FAM171A2, FAM227A, FAM3A, FAM50A, FAM53B, FAM89B, FAM8A1, FAM91A1, FANCF, FASTK, FAT3, FAU, FBXO2, FBXO25, FBXO32, FBXO44, FBXO45, FBXO46, FBXO6, FBXW11, FCHSD1, FERRY3, FGF18, FIS1, FKBP2, FKRP, FLNA, FLRT1, FMC1, FMNL3, FOCAD, FOXJ2, FOXO6, FOXP1, FRMD8, FRMPD4, FSBP, FSTL1, FTSJ1, G6PC3, G6PD, GAL3ST1, GAL3ST4, GALM, GALNT11, GALNT8, GALR3, GAS2, GAS2L1, GATA2, GCA, GCAT, GDF7, GDI1, GEM, GEMIN6, GFOD1, GGA1, GIGYF1, GIPR, GJC1, GK5, GMPPB, GMPR, GNAI2, GNB1L, GNB2, GNG8, GNPDA1, GOLPH3, GOSR2, GPATCH8, GPBP1, GPBP1L1, GPC2, GPKOW, GPM6B, GPR137, GPR171, GPR26, GPR27, GPX8, GRB14, GRIP1, GRIPAP1, GRM3, GRM4, GRN, GSK3B, GSPT1, GSTCD, GTF2E1, GTPBP1, GTPBP2, H1-0, H1-10, H1-2, H1-3, H1-4, H2AC11, H2AC15, H2AC6, H2AC8, H2BC11, H2BC15, H2BC5, H3C10, H3C6, H4C11, H4C3, H4C5, H4C8, HACD4, HAUS6, HAUS7, HCCS, HCFC1, HDAC10, HDAC3, HDAC5, HDAC6, HELB, HEMK1, HEXIM1, HEXIM2, HIC2, HIF3A, HIPK2, HLA-DMA, HLA-DPA1, HLA-DPB1, HLF, HMCES, HMG20A, HMGA1, HMGB1, HMGN4, HNRNPC, HNRNPLL, HOMER1, HROB, HS1BP3, HSD17B8, HSP90AB1, HTR7, HYAL2, HYAL3, IAH1, ID2, IDH3G, IFIT3, IFIT5, IFRD2, IFT22, IFT56, IGSF10, IKBKG, IL6ST, ILRUN, IMPDH2, INAFM1, ING2, INPP5J, INTS12, INTS8, IP6K1, IPO9, IRAK1, IRF2, IRF2BP1, IRGQ, IRS1, ISL2, ISY1, ITGA2B, ITGB1BP1, ITGB8, JARID2, JMJD1C, JOSD1, KAT5, KATNAL1, KCNB1, KCNB2, KCND1, KCNG1, KCNH2, KCNH3, KCNJ4, KCNK4, KCNK7, KCTD20, KDM1B, KDM5B, KIAA1217, KIAA1549, KIAA2013, KIDINS220, KIF13A, KIF20B, KIF3B, KITLG, KLHDC8B, KLHL12, KLHL22, KLHL27, KLHL9, KLRG1, KMT2D, KNCN, KPNB1, KPTN, L1CAM, LAGE3, LAMB2, LAMP2, LAMTOR4, LAPTM4A, LARP4, LARP7, LAS1L, LDAH, LEMD2, LGALS1, LGALS3BP, LHPP, LIMA1, LIMK2, LINGO1, LIPA, LITAF, LLPH, LMBR1L, LMF2, LPCAT3, LRCH4, LRP2BP, LRRC23, LRRC37A, LRRC37A2, LRRC41, LRRC46, LRRC58, LRRC61, LRRC73, LSM12, LTBP3, LUC7L2, LURAP1, LZTR1, M6PR, MACROD1, MAD2L1BP, MAD2L2, MAFF, MAGIX, MAP3K1, MAP3K11, MAP4K2, MAP4K3, MAP7D2, MAPK11, MAPK12, MAPK13, MAPK8IP2, MAPKAPK3, MAPRE1, MAST2, MBLAC1, MBOAT2, MCAT, MCM2, MCM7, MCRS1, MCTS1, MCUR1, MDGA1, MECP2, MED12L, MED15, MED17, MEIOC, MEIS3, MELTF, MEN1, MEPCE, METAP1, METTL17, METTL3, MFF, MFN2, MFNG, MFSD2A, MGLL, MICALL1, MID1, MIER3, MIIP, MKNK1, MLLT10, MLLT3, MMACHC, MMD, MOB3C, MOCS3, MON1A, MORC2, MORN2, MOSPD3, MPP1, MPP2, MPP3, MPP7, MRPL10, MRPL14, MRPL49, MRPS18A, MSH3, MSN, MSRB2, MST1, MTAP, MTCH1, MTFP1, MTHFR, MTMR12, MTMR3, MTOR, MTSS1, MTTP, MTUS2, MTX3, MUC12, MUC20, MUC3A, MUS81, MUTYH, MYCL, MYLIP, MYPOP, NAA10, NAA40, NAGS, NANOS2, NAPA, NASP, NAT16, NAV1, NBEAL1, NCAPH2, NCBP2, NCBP2AS2, NCKAP5L, NDFIP1, NDRG2, NDUFA9, NDUFAF3, NDUFAF6, NDUFB4, NDUFB9, NDUFS4, NECAB3, NECAP1, NEFH, NEUROG2, NF2, NFE2L1, NFKBIE, NFYC, NHLRC1, NIPSNAP1, NMT1, NOG, NOL12, NOL4L, NOL7, NOVA2, NPAS1, NPEPPS, NPIPB2, NPM1, NPR3, NPRL2, NPTXR, NRBF2, NRG4, NRXN2, NSF, NSUN4, NTAQ1, NUB1, NUDT22, NUDT3, NUP153, NXT2, NYAP1, OAT, OFD1, OPA3, OSBP2, OSBPL7, OSGEP, OTUB1, OTUD1, OTUD5, P2RX6, P2RY13, P4HTM, PACSIN1, PACSIN2, PAK2, PANK1, PANX2, PAPOLG, PAQR9, PARD6B, PARP11, PARVB, PATZ1, PCDH1, PCDH12, PCDHGA1, PCDHGA10, PCDHGA11, PCDHGA12, PCDHGA6, PCDHGA7, PCDHGA8, PCDHGA9, PCDHGB2, PCDHGB4, PCDHGB6, PCDHGB7, PCDHGC3, PCDHGC4, PCNX3, PCOLCE, PCOLCE2, PCSK1N, PCTP, PCYT1A, PDCD6IP, PDHA1, PDRG1, PDXP, PDZD2, PDZD4, PEAK1, PEDS1, PES1, PEX13, PEX5, PFDN6, PFN2, PGBD1, PGS1, PHB2, PHC1, PHF1, PHLDA3, PHLDB3, PI4KA, PICK1, PIGX, PIGZ, PIK3IP1, PIK3R3, PILRA, PILRB, PIM1, PIM2, PIM3, PINLYP, PIP4K2A, PLA2G6, PLAGL2, PLCB3, PLCD3, PLEKHF2, PLIN2, PLOD1, PLOD3, PLP2, PLPP1, PLS1, PLXNA3, PLXNB2, PNCK, PNMA3, PNMA6A, PNP, PNPLA3, PNPO, POC1B, PODXL2, POFUT1, POLA2, POLDIP3, POLH, POLR1C, POLR2F, POMGNT1, POP4, POP7, POPDC2, PORCN, PPA2, PPFIA4, PPIL1, PPP1R12B, PPP1R14B, PPP1R2, PPP1R35, PPP1R3F, PPP2R5B, PPP5C, PPP6R2, PPT1, PQBP1, PRAF2, PRDX1, PRDX5, PRIMPOL, PRKAG2, PRKD2, PRMT8, PRPF40B, PRPH, PRPS2, PSMD14, PTGIS, PTPN1, PUM2, PUS10, PVR, PXMP4, PYGM, QPCTL, QRICH1, RAB27B, RAB2B, RAB7A, RAB9A, RABIF, RABL2B, RABL3, RACGAP1, RAD51AP1, RAD54B, RANBP1, RANBP17, RANBP9, RAP1B, RAP1GDS1, RAPH1, RASGRF2, RASGRP2, RASL10A, RASSF1, RBFOX3, RBM24, RBM3, RBM5, RBM6, RBMS1, RCN2, RCOR2, RDH10, REEP3, REL, RELA, RELL2, RENBP, REPIN1, RGL2, RHBDD1, RHBDD3, RHEB, RHEBL1, RHOA, RHOB, RIMKLB, RIMS3, RING1, RLF, RMDN2, RNASEH2C, RNF114, RNF123, RNF13, RNF139, RNF14, RNF168, RNF182, RNF185, RNF215, RNF8, RNPEP, RPL10, RPL7, RPN1, RPP30, RPRML, RPS10, RPS10-NUDT3, RPS18, RPS6, RPS6KA3, RPS6KA4, RRAGA, RRP7A, RSL1D1, RSPH9, RTN4R, RUNDC3A, RUNDC3B, RUVBL1, RWDD3, RWDD4, RXRB, RYBP, SAC3D1, SAE1, SALL2, SAMM50, SANBR, SAP25, SAXO6, SBF1, SCAPER, SCARF2, SCGN, SCMH1, SCN1A, SCN2A, SCN3A, SCRN2, SCUBE1, SCUBE3, SCYL1, SDC1, SEC14L2, SEC61A1, SELENOM, SELENOO, SELENOT, SEMA3B, SEMA3F, SENP5, SERHL2, SERINC5, SERP1, SETD9, SF1, SF3A1, SFI1, SH3BP1, SH3KBP1, SH3PXD2B, SHANK3, SHISA4, SHISA9, SHROOM2, SIAH2, SIPA1, SIRT5, SKIDA1, SLC10A3, SLC11A2, SLC12A9, SLC17A6, SLC1A5, SLC24A2, SLC25A39, SLC25A4, SLC25A40, SLC29A1, SLC2A3, SLC35A2, SLC35B2, SLC35E4, SLC36A4, SLC38A5, SLC38A9, SLC39A7, SLC44A3, SLC4A10, SLC4A2, SLC51A, SLC6A8, SLC7A1, SLC8A1, SLC8A2, SLC9A8, SLC9A9, SMAP2, SMARCD1, SMARCD3, SMCO4, SMG9, SMTN, SNAI1, SNAP29, SNN, SNRPC, SNRPD2, SNTA1, SNX11, SNX15, SNX18, SNX25, SNX29, SNX32, SOCS3, SOS1, SP2, SP4, SP6, SPACDR, SPATA2, SPATS2, SPDYE3, SPRY4, SPSB2, SRM, SRRT, SRSF3, SRSF7, SSR4, STAG3, STAMBPL1, STAU2, STIP1, STK10, STK38, STOX2, STPG2, STRN4, STXBP4, STXBP5L, SUB1, SUCLG1, SULT4A1, SUN2, SUPT16H, SUPT3H, SUV39H1, SVIL, SVIP, SVOPL, SYCE3, SYMPK, SYNGAP1, SYNGR2, SYP, SYT2, SYVN1, TAF11, TAF1D, TAF6, TAL1, TANGO2, TANK, TAP2, TAPBP, TARDBP, TARS1, TATDN1, TBC1D10A, TBC1D22B, TBC1D25, TBC1D31, TBC1D7, TBCK, TBKBP1, TBL1X, TBR1, TBX1, TCEANC, TCF20, TCF4, TCN2, TCTA, TDRP, TERF1, TESK2, TET2, TFE3, TFR2, TFRC, THAP7, THBS4, THOC5, THUMPD2, TIFA, TIGAR, TIGD3, TIMM17A, TIMM17B, TIMP2, TJAP1, TLCD4, TLX3, TM7SF2, TM9SF4, TMBIM4, TMBIM6, TMEM100, TMEM101, TMEM115, TMEM151B, TMEM160, TMEM164, TMEM178A, TMEM183A, TMEM184B, TMEM187, TMEM191C, TMEM213, TMEM217, TMEM243, TMEM253, TMEM255A, TMEM266, TMEM63B, TMEM65, TMEM69, TMEM70, TMEM9, TMSB4X, TMUB1, TMUB2, TNK2, TNNI1, TNRC6C, TOE1, TOM1L1, TOMM22, TOX4, TP53INP1, TPI1, TPMT, TPRA1, TRABD, TRAIP, TRAPPC11, TRAPPC14, TRAPPC2, TRIM24, TRIM56, TRIOBP, TRIP6, TRIT1, TRMT10A, TRMT112, TRMT2A, TRPC1, TRPT1, TSC22D2, TSC22D4, TSPAN3, TSPAN5, TSPO, TTC21B, TTC32, TTLL1, TTLL12, TTLL9, TUBA1A, TUBA1B, TUBA1C, TUBGCP6, TUSC2, TXNDC11, TYMP, TYW2, U2SURP, UBE2T, UBE2V1, UBE2W, UBIAD1, UBL3, UBL4A, UBN2, UBTD2, UBTF, UBXN7, UFSP1, UFSP2, UQCC2, UQCR10, UQCRFS1, UQCRH, USP19, USP34, USP36, USP4, USPL1, VEGFA, VEGFB, VGF, VPS13D, VPS51, VPS52, VSTM2B, WAC, WAS, WDR12, WDR13, WDR35, WDR45, WDR46, WDR53, WDR6, WDR86, WNT3, WWC3, WWTR1, XKR7, XPO1, XPO5, XRCC1, XRN1, XXYLT1, YIPF3, ZBED4, ZBTB22, ZBTB33, ZC3H12B, ZC3H4, ZC3H7A, ZC3HAV1, ZCCHC9, ZCWPW1, ZDHHC8, ZFAND3, ZFAND5, ZFP69, ZFP69B, ZFPL1, ZFR, ZFYVE16, ZGRF1, ZHX1, ZHX1-C8orf76, ZHX2, ZKSCAN1, ZKSCAN3, ZKSCAN4, ZKSCAN8, ZMAT5, ZMPSTE24, ZMYND10, ZNF112, ZNF155, ZNF165, ZNF180, ZNF182, ZNF184, ZNF219, ZNF221, ZNF222, ZNF223, ZNF224, ZNF225, ZNF226, ZNF227, ZNF229, ZNF230, ZNF233, ZNF234, ZNF235, ZNF275, ZNF283, ZNF284, ZNF285, ZNF3, ZNF322, ZNF341, ZNF365, ZNF391, ZNF404, ZNF428, ZNF45, ZNF575, ZNF576, ZNF596, ZNF630, ZNF684, ZNF74, ZNF775, ZNF81, ZNHIT1, ZNHIT2, ZNRD2, ZRANB1, ZSCAN12, ZSCAN16, ZSCAN21, ZSCAN23, ZSCAN26, ZSCAN31, ZSCAN9, ZSWIM5

Column: 41467_2024_52490_MOESM9_ESM.csv--target_gene; 41467_2024_52490_MOESM9_ESM.csv--ensembl_gene_id; 41467_2024_52490_MOESM9_ESM.csv--hgnc_symbol
Genes (54): ANK2, ANO5, BCL11A, CCND2, CCNE2, CHD8, CPPED1, DNMT3B, DYRK2, EHD1, EIF1AX, ELAPOR2, FAM91A1, FOXP1, GALM, GATA2, GMPR, GNB2, H2BC11, HDAC6, ID2, INTS8, IRF2, IRS1, JMJD1C, LAPTM4A, LIMK2, MED15, NDUFB4, PCTP, PIM1, PLIN2, RBM6, RNF182, SCN2A, SHANK3, SIAH2, SLC29A1, SLC35E4, SLC4A2, SNX18, SOS1, SPRY4, SYNGAP1, TBR1, TCF4, TFRC, TLCD4, TMSB4X, TSPAN5, TUBA1A, UBTF, ZC3HAV1, ZFR

Column: 41467_2024_52490_MOESM10_ESM.csv--target_gene; 41467_2024_52490_MOESM10_ESM.csv--ensembl_gene_id; 41467_2024_52490_MOESM10_ESM.csv--hgnc_symbol
Genes (10): ANO5, BCL11A, CALM3, CCND2, CCNE2, DNMT3B, FOXP1, TBR1, TCF4, ZC3HAV1
